Paper: PMC7423367
Source: Rummagene, which extracts columns of genes from supplementary tables. Genes are given as human symbols even where the study used another organism, and not in the table's order.

Column: abb9110_Table_S4.xlsx-2B5_Antibody-Gene_Name
Caption: abb9110_Table_S4.xlsx
Genes (83): CGN, RPLP2, CLASP2, ALYREF, KIF2A, GRIP1, RSRC2, NEFH, CLASP1, DDX46, C1QBP, TBL1X, CASK, SRSF11, SMTN, DPYSL5, PPP2R5C, NCOR2, NADK, PPFIA2, PDE3A, RPH3A, UBAP2L, RPS10, LSM14B, BLTP1, RPL19, LMNB2, RPS2, CEP170, DNAJB6, RPL8, MAPK8IP3, RPL36A, EPB41L4B, WAPL, FRMD4A, MIOS, GAP43, MAP1A, GRIP2, VCP, LUC7L3, MPHOSPH10, LMNB1, SNPH, UTP3, CCDC28A, RPS20, NEFM, RPL3, YBX1, YBX3, DDX41, PPP2R5D, RPL6, NECAB2, TBL1XR1, RPTOR, RPS6, FRG1, PPFIA4, PPFIA1, DGCR8, PPP2R1A, LRRC7, SEPTIN3, TANC2, PIP4K2B, NGLY1, TIMELESS, MUC5AC, PPP2CA, GON4L, RPS24, RPLP0, MTFR1L, PDE3B, SRRM1, SPAG9, NEFL, WDR24, SYBU

Column: abb9110_Table_S4.xlsx-7C11_Antibody-Genes
Caption: abb9110_Table_S4.xlsx
Genes (84): EPB41L4B, RPLP2, PPP2CA, LSM14B, DDX41, BLTP1, DDX46, LRRC7, LMNB1, PDE3A, WDR24, YBX3, YBX1, NGLY1, NCOR2, MTFR1L, NADK, SNPH, RPLP0, TIMELESS, CEP170, TANC2, ALYREF, GON4L, WAPL, SPAG9, PPFIA4, TBL1XR1, GRIP1, DPYSL5, MAPK8IP3, MIOS, UTP3, NEFL, GAP43, GET4, NECAB2, RPL36A, LMNB2, PPFIA2, NEFM, SEPTIN3, CLASP1, CCDC28A, RPTOR, SMTN, SRRM1, RPS24, CASK, PPFIA1, RPS10, MAP1A, MUC5AC, FRMD4A, PDE3B, SRSF11, SYBU, VCP, PPP2R1A, RPL8, RPL6, RPL3, FRG1, LUC7L3, DGCR8, PPP2R5D, RPS2, MPHOSPH10, NEFH, UBAP2L, RPS6, KIF2A, C1QBP, CLASP2, RPL19, DNAJB6, TBL1X, PIP4K2B, GRIP2, CGN, RPH3A, PPP2R5C, RPS20, RSRC2

Column: abb9110_Table_S4.xlsx-2B5_Retinal_Specific-Gene_Name
Caption: abb9110_Table_S4.xlsx
Genes (10): GRIP2, CASK, LMNB2, LMNB1, PIP4K2B, NGLY1, FRG1, WAPL, GRIP1, TIMELESS

Column: abb9110_Table_S4.xlsx-7C11_Retinal_Specific-Genes
Caption: abb9110_Table_S4.xlsx
Genes (10): FRG1, GRIP1, NEFH, CASK, PIP4K2B, GET4, NGLY1, TIMELESS, WAPL, GRIP2
